Paper: PMC4133648
Source: Rummagene, which extracts columns of genes from supplementary tables. Genes are given as human symbols even where the study used another organism, and not in the table's order.

Column: fphys-05-00307.nxml--Gene
Caption: mutants impaired in PEX genes. Such mutants from Chinese hamster ovary (CHO) cells (Table **1**)  Complementation groups (CGs) and PEX genes of peroxisome deficienciesPEX1PEX2PEX3PEX5PEX6PEX7PEX10PEX11βPEX12PEX13PEX14PEX16PEX19PEX26
Genes (13): PEX7, PEX16, PEX3, PEX5, PEX1, PEX19, PEX6, PEX14, PEX13, PEX12, PEX10, PEX2, PEX26
